Gene lists read by software from the paper's tables and supplementary files (Rummagene). Names were converted to human gene symbols, whatever the organism studied; row order is not kept.

Genes (34): ATIC, SSX2IP, RPL35, MYBL2, GMNN, CCNA2, GPN3, CDCA3, PAICS, IL17RB, ITGB3BP, NHP2, PBK, RFC4, CDCA5, RUVBL1, MCM3, ALG8, TYMS, MCM6, NME1, MAD2L1, PLK1, PRRX1, MRPL3, DKC1, NEK2, TTK, CDC20, CENPU, RRM2, KIF4A, POLE2, GINS2
Column: 6604560x4.xls-Sheet1-Gene_Symbol
Caption: Click here for additional data file

Paper: PMC2538751
